Paper: PMC7212893 (part 1 of 2)
Source: Rummagene, which extracts columns of genes from supplementary tables. Genes are given as human symbols even where the study used another organism, and not in the table's order.

Column: vdaa039_suppl_supplementary_tables.xlsx-Supplemental_Table_2-Supplemental_Table_2_Unnormalized_data_multi-sample_dataset
Caption: Unnormalized peptide level data for the discovery and multisample datasets are included as **Supplementary Tables S1 and S2**  Click here for additional data file
Genes (2380): ITGA6 RANBP2 PLIN3 LAMTOR1 RUVBL1 GLB1 ADAM22 STOML2 IQGAP1 HSBP1 USP14 SF3B1 ATP6V0D1 RPS16 DPY19L1 PRKDC PPP2R1A CDC42 MGST1 CDC5L HNMT RBM4 VTN GCLM UQCRB SRP72 RAB3GAP2 EXOC4 SF3B2 DUSP3 PRNP STX1B ATP6V1E1 CNN3 NAP1L1 HSPE1 APP ARPC1A GART COL3A1 MCTS1 RPL24 LSM8 EEFSEC BAX CNDP2 MCM4 GATD3 NUP50 ERP44 UBQLN2 GRIA2 VAC14 MAP2K2 EIF3L HRNR DPYSL5 AGPS SEC63 YLPM1 TOLLIP ATP1B3 GMPR P3H1 AFDN MAP2 ATP6V0A1 EIF4E PDIA4 SYN1 ILF3 EIPR1 HP FKBP8 GTF2F1 RPSA LUC7L3 PUF60 AQP4 UTRN ACTR2 HNRNPA1 DCLK1 CCT5 CNRIP1 SEC23B ANKFY1 ZEB1 BPGM FTL NUP62 DDRGK1 NSFL1C MYO18A PITHD1 C7 CSTF2 MAP2K1 PSMB5 PDHX VPS11 COA6 TAF15 EMD CDH13 LMF2 RPL18A ITGB8 ADD3 SUPT5H SURF4 SYNPO RAB21 RTN3 COPS4 AHSG CYC1 HACD3 NSF HMGB1 PTGES3 EIF3J COPS6 TTR GGH PDLIM1 NPTN NDUFA5 EPS15L1 AGT FASN COMT RFTN2 DSP CARHSP1 CFH FKBP4 NUCKS1 NDUFA9 CORO7 LHPP S100A16 PALM2AKAP2 CADM4 ELANE PSMD3 DNTTIP2 RECQL AFG3L2 HNRNPH3 GNAI2 YBX1 CPNE1 DDB1 CNPY2 NFASC AZGP1 MAGT1 PGM3 UBE2M BUB3 NUDT3 DBNL RPL21 EEF1D PRELP NDUFV2 CTSB TSLIG3B NUP155 CIRBP CYRIB FABP7 GCN1 EEF1G DSTN FAH TP53BP1 BDH2 AK4 OPA1 S100B FN1 HDHD2 PSMD7 APBB1IP PRCC IDH3G NRCAM PKM SF1 LETM1 FAM131B ANXA4 NCAN EXOC1 RPS24 RPL27A CYB5R1 RAB10 RPL32 SF3B5 SNRPF AHSA1 C5 YTHDF3 HLA-DRA PPM1B KPNA3 SEC61B VDAC1 PRTN3 EIF3A CSE1L CRKL ARPC4 SSR4 PPP2R5E PFDN5 LAMB1 ABCE1 EHD1 IDH3B STIP1 HSD17B4 ERP29 SRSF7 MYADM BAG3 EGFR PHYHIPL ME3 BCAS1 TPRKB SMS EIF4H GNAQ FUS VSIG4 GTF2I PBXIP1 HGS SSBP1 LGALS3BP PLCD1 CNTN1 HNRNPR ATL1 SPECC1 MINK1 AMBP GIT1 CAPNS1 NUBP1 PARP1 TKFC TFG XPO7 AP2B1 PAFAH1B3 PHB2 PTK2B B2M FARSB ARL3 NUP153 NOP56 MPI CD44 MT2A BKGD SYN2 ADIRF IL1RAP PRDX4 TCEA1 FADS2 FKBP3 RPLP0 RPS23 SLC3A2 ELAVL3 ATP5F1D ILF2 APOH REPS1 STAU1 SNRNP40 NID1 LMNB1 PRDX3 RRM1 PLXNB2 AHCYL1 COL1A2 GSTZ1 NIPSNAP2 G3BP1 CRYAB PAK3 PABPC1 GSTM1 CSTB APEX1 GYS1 ALDH6A1 BPNT1 PFDN4 PNP MACF1 SNU13 SNX1 CREB1 IDH1 KIF2A GSTM3 EFHD1 HNRNPDL NNT COX7A2L RPL18 PGAM1 ATP6V1B2 ATP5PB DLD SLC4A4 PGD UFM1 PSMB6 CPT2 CAMK2B REEP5 HSP90B1 RAE1 CRYZ CADM1 CNTNAP1 SKP1 PLOD2 SERPINF1 IPO7 ETF1 CDH2 TPT1 ALDH5A1 CTBP1 SKIC8 HSD17B11 SAR1B RMDN1 PCNA EIF3B SYAP1 RPL17 PITPNA TKT NDUFA7 TPPP3 CHMP4B RPL13 COX6B1 ARCN1 RAP1A CAMK2A COPB1 MAT2A RAB5C LMAN2 SPTBN4 PAK2 SEC61A1 EIF3D FABP5 INA TMOD3 RPL15 PTPA MYL12A RBM39 HM13 PSMB1 NDUFS2 LGALS3 LUC7L2 RPS5 APOO MARK3 LDHB SERBP1 PPAT RIGI PPP3CA LUM ARF4 DYNC1LI1 SH3BGRL3 CSNK2B MAG RRBP1 ASPA PDCD6IP PTPN11 CKB SNRPD3 TIMM8B PGRMC2 SNW1 PPP5C PSMC6 EPHB2 SERPINA1 SRP14 HPCAL4 GM2A PDHB ZYX CCDC124 DPP6 ACOT7 ZRANB2 ECH1 RPL10A SYN3 PTPRF CAD NOP58 PRAF2 HADHB PSMD5 CTSA USP47 RPL12 PRMT5 MATR3 DYNC1I2 PPP6R1 GOLM1 EIF2S1 RAD23A KIAA0513 HNRNPD NRGN SNX12 LPA PAIP1 ASAH1 EEA1 RPL22 SRPK2 UQCRC2 TINAGL1 RPS28 SV2A SRM NENF AHCY EML4 CHCHD3 PHLDB1 MX1 MAPK10 IRS2 RACK1 TNPO1 NPM1 AGPAT1 TSC22D1 RBM3 SIRPA GRB2 CA2 FECH S100A10 SERPINC1 ATP6V1C1 PHF24 RPS27A RO60 JAM3 HSD17B8 CD2BP2 VSNL1 COPB2 MRI1 FBLN5 HMGA1 ATIC CCT6A AASDHPPT ACTN4 PPP1R12A MT-CO2 GPD2 NAPB TIMM13 SLC25A22 S100A11 MTA2 RAB6B MAP6 IAH1 PIN1 NAXE A2M GOT1 PRKCA SLC4A1 HSPD1 PDXP GSDME DPY30 EIF5 UBQLN4 TPD52 ESYT2 F13A1 FMOD PHF5A IARS2 SNX3 GATAD2B TOMM22 PPP2R2A UFL1 PTGR1 ME1 GNG7 CLTA COPG1 FTH1 CFI PI16 DLGAP4 H4C1 GSTO1 OGDH DKC1 SMARCC2 ATRN SARNP DHRS7 NOMO2 CSPG4 MPP2 PURB CYCS TXN RPS3A PRRT2 COX5B CAPZA2 TBCD SNX27 CFL1 CD109 MYEF2 CA1 GPS1 DDX39B RPL30 EPB41L3 HSPA4 SRGAP3 FERMT3 RAB7A SNAP91 ATP1A1 SPAG9 ANXA1 PFKP CAPN2 PFAS SRC UBXN1 CAP1 GOT2 CALM1 NCAM2 RPL10 HDGFL3 COL18A1 ARHGEF2 MTHFD1 F2 FUBP1 DPP10 RPL4 SH3GL1 EIF3E ATL3 PRKCE NUDCD2 SH3GL2 TMOD1 MAP1S TPP2 COPS3 HEPACAM RAB31 ENAH CNN2 SNRNP200 SNRNP70 UGP2 ZNF512 DPYSL4 LGALS1 SLC2A1 TBC1D24 C1QB UBQLN1 IFIT3 RPN2 SHMT2 OCIAD2 RHOA FLNC FAHD2A PMPCB PGLS TRIM9 PFDN6 PYM1 UBR4 ROCK2 TXNRD1 SPP1 U2AF2 SLC8A2 SCAMP1 IMMT TUBB CAMK2D HSPA8 RAB5B SRSF4 EWSR1 CAMKK1 MACROD1 ECHS1 PAICS NEFH PBDC1 MAOA KLC1 CLIC4 DIP2B ZNF428 SLIRP GUK1 HDGF ERMN DHX9 FKBP1A FAM120C GPX4 AK3 ALDH2 MARCKS PSMC3 PPME1 CCT8 ISOC2 NDUFA2 CRIP2 DNAJC6 SPTBN1 SERPING1 PPIF PALM NCAM1 PLEK COPS2 TYMP PACSIN2 ATP5F1C AGL TSC22D4 DYNLL1 USP8 POR NHERF1 SEC14L2 TGM2 SUMF2 IST1 DYNC1LI2 RBM26 SPTB PTBP1 PPIB SF3A1 SCG2 COX5A PSMD10 MPST VASP NDUFA10 PODXL RPS27 MAGOHB PLAA PLCD3 DCN ARHGDIB EHD4 RTCB AEBP1 GNG3 MECP2 ACSL6 SNX6 DCTN4 CDC50A HTRA1 MTSS2 P4HA1 NACA PIP4K2A HARS1 CORO2B DBN1 SNRPD1 RTN1 CANX SFXN5 PRKAR1A NUTF2 RPL7 EIF4G2 WDR44 PRKRA TCP1 SYT1 DNM2 ACAN TAP2 DHX15 UBE2K SERPINB1 MPO EIF3G MMP9 CUL4B PSIP1 ANXA11 NPC2 EIF5B SSRP1 ITGB3 KBTBD11 RHOB MBP SDSL NUP210 TIGAR TARS1 DNPH1 EIF4B PLLP COL12A1 ATP5F1B CFB PDCD5 ATP6V1F CAPRIN1 KRT9 SRSF9 BACC1 PSMD11 RAB18 AK1 DECR1 SON NDRG2 MAPK1 RPS4X GBP2 RNASE3 CHI3L2 ALCAM HAGH CAB39 QKI MACROH2A1 CCT3 COL28A1 FMNL2 ENOPH1 PREP SFPQ S100A9 COPE WDR77 SAE1 RCC1 L3HYPDH HNRNPU DNM1L EMC1 STT3A TRIM25 LIN7C FLOT1 CAMK2G RPS26 ARHGDIA HBG1 OPCML CACNA2D1 NIBAN2 SLC25A13 NDUFS7 RPL37A TALDO1 C4B ABI1 CRYM APOC3 EIF2B3 HMGN1 ADPRS PRDX2 HINT2 WDR1 RPS18 CLIP1 ENPP6 CLU NFIC MAT2B ITGAV LAP3 SF3B6 TF EIF3I SPTBN2 ATP2B2 ATP5F1A OPALIN GAA PYGL PCDH9 RRAGC SERPINF2 FOLH1 CLPTM1 SCGN OTUB1 SNX2 PEF1 GDI2 CARM1 RGN ENG ARFGAP1 SRSF2 UQCRC1 APOD CORO1B IDH3A RNH1 AGK PGK1 IGFBP5 ZFR TGFBI APOC2 GPI ACO2 PIK3R1 NCS1 ERH ESYT1 RANBP1 CAST KIF5B H3-3A THRAP3 PAFAH1B1 SPARCL1 LANCL2 MVP MYO1B GPD1 NDRG3 RMDN3 L1CAM WBP2 CSNK2A1 SORBS1 S100A6 PTX3 GLRX DDX46 ATP8A1 TNC IFI16 CYP51A1 MNDA EEF1A1 LZIC GNPDA1 ITIH4 SOD2 PLEKHB1 ANXA2 DDX1 SLC25A11 EIF6 SF3A3 DPYSL2 SNAP29 PRODH ADAM23 DDX6 CCT7 KHDRBS1 BLVRB WDFY1 ITGA1 BCHE CERS1 ACYP2 NCALD SPTA1 RBM12 CLASP2 GYG1 FKBP2 CHCHD6 RPL36 CHI3L1 SYNGR1 SRSF1 MLF2 CSK APCS SEC31A HPRT1 EEF2 VPS29 MSN PSME1 NMT1 PLOD1 CADPS CPSF7 CNBP BCLAF1 PRPF31 EPB41L2 GPC4 PCK2 SELENOH SART3 HDLBP NUDCD3 RPL11 BANF1 LARS1 UBE2N IARS1 RPL7A LPP GNL1 STX7 TUFM KCNA2 ERLIN2 PLAAT3 COPS8 HNRNPH1 COL4A1 HNRNPA3 PFN1 RAB11B MAPK8IP3 SH3GL3 RPL23A UQCRQ C9 PFKFB2 PTN CIAPIN1 KCNAB2 DENR ATG7 BLMH MOSPD2 FUBP3 GDA SND1 ARPC5L PPL SNRPD2 MGST3 RAP2B VCAM1 ACAD9 CFHR1 UBE2V1 PITPNB PLA2G2A NAGK GLG1 MAP7D1 SCP2 NDUFB10 PLXNB1 HIP1R COPG2 NDUFV1 DAAM2 EIF2B4 LEMD2 HMGB3 GOLGA2 TAP1 NDUFS5 PAFAH1B2 GNB1 HLA-A FBLN1 NDUFS3 FDPS C1QC PRDX1 SMARCA5 RBM8A PSMC2 HSPA12A ABHD14B AIMP2 PRPF6 CRK STOM NDUFS1 HNRNPUL1 GLRX5 LYPLA2 ALDOA MTPN DST ALDH3A2 PGM2 NAMPT HNRNPF DARS1 RPS7 PLG VDAC3 MYO5A VAMP3 APOA1 OSBPL1A NCDN PPM1G DYNLT1 ARHGEF10L ARRB1 NDUFA12 STX12 DLAT CKAP5 UQCRFS1 MSI2 CLPP IVD LAMC1 DDX5 GLIPR2 RP2 MCM2 EIF2S2 F3 BASP1 MRPL12 DHRS1 CLASP1 CP MTCH2 RAB5A ESD IGSF8 MARCKSL1 TMED9 PPP2R5D NNMT GPRIN1 BCKDHA VGF VPS35 RPL8 RANGAP1 FBXO2 ORM2 AARS2 SEC23A SRRM2 STX1A HSPG2 SRRM1 ABCD3 PSPC1 ARPP19 HSPA4L TPD52L2 TMEM165 API5 KIF1A RPA3 VARS1 CDK5RAP3 CAP2 ELOC LIMA1 GAB1 CAVIN1 MYO1C BSG ADD1 GNS LCP1 GATM HNRNPAB KIF21A STX4 RPL13A CTSG CZIB PPP3R1 C3 PSMA3 CLCC1 VPS37B RHOG PRMT1 ZPR1 COPA TSPAN8 UBA1 HNRNPA0 LANCL1 RILPL1 FAM169A HAPLN1 TM9SF4 APPL1 PPP2CA CKAP4 RPS17 ATP6V1G2 SET NTM TSFM SERPINA3 APOE NUCLEOLIN RALY EPHX2 NAE1 NUCB2 COXFA4 ANP32E HP1BP3 RDX CYFIP1 RPS15 HCN2 RRAS2 MMRN2 MLC1 COL6A1 HADH NEFM CPT1A GMFB VCL ELAVL1 TBCA ATP2B4 ATP5PD RPL5 RAD23B MBD3 CPLX2 VAT1 GCLC TAGLN2 PDHA1 STXBP3 ARL6IP5 PGRMC1 P4HB CASK PPA2 PML RAC1 CD36 PSMB7 PSMA6 CLDN11 HNRNPC SCD5 ACLY HK1 UCHL3 PDE1A GDI1 GRPEL1 DBI MESD TOM1 HSPA9 ALDH9A1 PHB1 DLG2 PRPF19 DAZAP1 CPVL UCHL1 SH3GLB2 DNAJA2 WASL NDUFA6 LRPAP1 SSR1 NME2 TRIM47 SNRPA1 MTCL3 GABARAPL2 NDRG4 CNTN2 CELF2 USP39 EDF1 NANS HCFC1 PAG1 LPCAT1 ERO1A APOA2 ENDOD1 CRYL1 CMPK1 H2AC18 XRCC5 WDR37 SLC12A2 TIMM8A CSRP1 TMPO GLO1 HBA1 PRKCG SGTA SEC16A PTPN12 CA4 PSMD1 GLUL RNF114 HUWE1 PEX11B RPS8 TJP2 CCDC86 CLINT1 USP5 PRKCSH NIPSNAP1 ALYREF ATP5PO CD14 WASHC2C PYGB PSMA7 NUCB1 METAP2 PRKAR2A CYB5B NDUFB4 LRRC47 RCN2 EIF5A PCBP1 SYNGR3 PHPT1 MAP7D2 DCTN2 CACYBP ABLIM1 PGM2L1 STAT3 FHL1 PEBP1 PLCB1 LTA4H PRXL2A GLYR1 NEK9 PSMA5 JPT1 PDLIM5 PCCA ADSS2 HSD17B10 CD99 CORO1C PRDX5 SRSF10 CAPN1 SPART JAGN1 CHCHD2 TOMM70 AGPAT3 DNPEP CSRP2 PTPN23 DNAJB11 NUDT21 VAPB RDH11 ERGIC1 KPNB1 TIMM50 MIF PRKAR2B SEC24C SYNCRIP OLA1 TJP1 POLR2I TUBA1A ITPR2 VWA1 BBOX1 ARL8B HNRNPL LSM2 NQO1 PF4 CNPY3 LSP1 GALK1 SORD MEPCE SRP9 EFTUD2 VTA1 SLC39A14 ETFB RPL6 PSMB8 TMEM43 SYNJ1 MAP6D1 RPS19 NDUFB1 FLNB TPPP DMXL2 MMRN1 ATAD3A DPYSL3 TBC1D10B ACADVL NEGR1 CNOT12 FABP3 YWHAE TTLL12 SNAP23 NDUFAB1 ENO2 HBB PON2 VCP RAD21 ATP1B1 LGALS9 PSMC5 RPL28 A1BG AP3D1 PTMA CD5L ASRGL1 CRAT KLKB1 LSS OAT NAPA PSMA4 PAXX RPN1 GGT5 NUDC UBA2 CST3 RER1 ATP5PF TTC1 ADH5 AASS TPM2 EPB42 TAPBP H2AC21 PSMB9 HMOX1 NOVA1 SAMM50 CD163 DTNA ANXA5 CNTNAP2 SDHB CDK5 RBP1 ACTL6A CKMT1A SLC1A2 NUP93 THY1 MTCH1 CEP170 ST13 AKAP12 TIMM9 HMGCL H1-10 PSMB3 TFRC ASS1 IPO9 SORT1 RPL27 MTDH DEFA3 PDIA6 PSMD13 HMOX2 ITPA ATP1B2 ILK MATN2 ARFGAP2 OMG PTK2 FIS1 DHRS4 BCL2L13 TMX3 XPNPEP1 SRRT DYNC1H1 C6 G3BP2 RAB13 CADM3 TXNDC17 TNS1 ECI1 DLST ATG3 GET3 CA3 NAPRT PLP1 CALU GNG12 SBF1 GRHPR PPP1R14A LRG1 IDH2 SCCPDH ATP2A2 FLNA PSMC1 MAPRE1 ACP2 IFI30 ELMO2 SDCBP PALLD EIF1AX FIP1L1 PIP4K2B EPN2 EFEMP1 DCTN3 SART1 NCBP1 PTPRC PSMA2 YARS1 GSR GAMT RTN4 TMEM205 IPO5 GRIPAP1 TOMM40 CPNE3 OLIG2 ACSL3 CLTB MYG1 VPS26A PALD1 HSP90AA1 FBL ABAT ARL6IP1 NDUFB11 SNRPA GPX1 F9 UBE2L3 PICALM DNAJA1 AMER2 UBE2I MYOF TWF2 SERPINE1 DES ATAT1 CBX5 PTGS1 PEPD ACADM TXNL1 SNTA1 COX7A2 YWHAG ALDH16A1 LSAMP SNCG TAGLN3 PADI2 SNX4 GSTM2 DCX PLCL1 TMOD2 GORASP2 CHL1 TLN2 DDAH1 RPS20 BIN1 CSDE1 DYNC1I1 KRT10 AMPH EIF1 SSH3 CHDH CLTC HPX ANK1 TBC1D15 AGRN AHNAK CAPG RRM2B RPL3 LRP1 PSMD14 ANK3 THBS1 PRPS1 DYNLRB1 ATP5MG TRIM2 ADAR PPIA RPS11 DGLUCY SCRN1 FAM162A DDX19A CENPV CAPZA1 ISG15 APRT NDUFA8 WLS RPS10 ALDH7A1 ATP6V1H SLC12A5 HINT1 RBM14 RTRAF VBP1 JAM2 CCAR2 GNG10 LRPPRC SPTAN1 COL6A3 WARS1 ANP32B MRAS PDXK HSPBP1 PRCP CSTA PEX19 ENSA HEBP1 CUTA RPL31 FERMT2 CALD1 CD82 ARPC3 USO1 DFFA STK39 NIPSNAP3A TRIM28 LAMA5 COLGALT1 DUT PCCB FBN1 ATXN10 EXOC7 ATP13A1 UGGT1 NCKAP1 SIRT5 PSPH CHORDC1 MYL6 BCAT1 TMT1A U2AF1 PRPF8 PTMS LAMP1 DNAJB1 AIMP1 C8B PPP1R7 AQP1 FAM3C RAP1GDS1 SGIP1 RBP4 YWHAB TCOF1 DNM3 LY6H GMPR2 PSMD4 SF3A2 AIF1 CTTN OXSR1 EPS15 GGCT ALDH1L1 APEH SNAP25 CNN1 SCAMP3 WASHC5 COL6A2 CAMKV CADM2 SMC3 ITGB2 SLC27A1 RPA1 GFAP GLRX3 SRI GC ADAM10 GNAZ MANF NDRG1 MSH2 PTBP2 THBS4 RNASE1 ALDH4A1 CBR1 CHGA EIF3C ABR ADAM9 ALDOC CTNNB1 RPS15A HIP1 APOB SHTN1 MTX2 HSDL2 LAMTOR5 RANBP3 YBX3 ECI2 SNX5 SSB DCTN1 SUGT1 SUMO2 METAP1 ANLN ACO1 VDAC2 AK2 AP2A1 GIT2 AKR1B1 RALA CCT4 UPF1 NGFR OXR1 SQOR SERPINA4 C1QBP TRA2B RUFY3 H1-4 SAFB CAVIN2 UBA3 SLC25A3 ACIN1 SRSF3 HEXB XRCC6 RSU1 MAP1B RAP1GAP DLG4 CCDC47 EIF4A3 LARP1 EIF2AK2 RPLP1 PREX1 CARNS1 HEBP2 CFL2 EPHX1 SOD1 IGFBP7 GLOD4 GFUS STAB1 ABCF3 THYN1 EPB41 PCYOX1 PECAM1 PPT1 CPM ASMTL TSN NPTX1 ITGB4 UGDH TIMP1 HYOU1 LMAN1 APOL2 LRRFIP1 GNAO1 BLVRA TMX1 AKR7A2 SUB1 AGFG1 TMED7 ABHD10 CBX3 ARHGAP1 C4BPA ANGPT2 NUP214 OGA HSPA2 DMTN LAMB2 TST MFF CD9 RUVBL2 ZNRD2 BAIAP2 ELOVL1 FAM171A1 HAPLN2 PARK7 ZC3H4 EIF3H ABI2 NUDT5 STRAP SAMHD1 CUL5 DNM1 CMAS GPM6A PLEC ACSS1 RPS3 CTNNA1 FNTA PRRC2C ARF6 CCT2 MDH1 PFDN2 PSAP RPS2 GJA1 LZTFL1 SBDS PSD3 ZNF207 PCMT1 SNRPB2 VAPA EIF4G1 RPS12 HDGFL2 LYZ STRN3 CD93 ALAD RPS25 TAOK1 PACSIN1 USP9X CARS1 MXRA7 GAPDH DAD1 COPS5 CPQ RIDA IGFBP2 TXNDC5 PMP2 TBL2 ASPH PLD3 ACAT1 EPRS1 DAG1 SLC25A12 S100A4 SLC25A6 CPE GLTP RNPEP RPS14 BAG6 OXCT1 RARS1 PEA15 RAB23 SUCLG2 EIF2S3 SUCLG1 MRC2 CHD4 ERC1 DMD SYMPK KDSR AHNAK2 PSMD2 TARDBP PGM5 ACADSB LLGL1 OCIAD1 AAK1 H1-5 LASP1 HMGN5 SLAIN2 PHYHD1 SNRPC CTSC BTF3 FUNDC2 DDX17 BCAN S100A8 FN3KRP ACTB RPLP2 CHLSN ERLIN1 MYO1D SNCA ACP1 RPL34 CD59 CAPZB DDOST GNAS SIRT2 RAN PRDX6 SFXN3 AP2M1 TPI1 MAP1A HNRNPM IKBIP PLCG1 NT5E BRK1 EMILIN2 MLEC HACL2 TRIM3 GMPPB SNCB SF3B4 PTPRZ1 SNRPE DCLK2 HSPA1A MOG STEAP3 ACOX1 TAGLN CHTOP TPM1 TMT1B FAHD1 EFHD2 SFXN1 CD81 PPIL1 CTSD RPL29 CAPS YKT6 GCA GOLIM4 GLUD1 TPM4 HSPA5 CPPED1 VWF CISD1 ENO1 LSM7 HNRNPUL2 PHYHIP GSTK1 ISCU FGG KHSRP FARP1 RBMX PLBD2 NEFL MAPRE2 PPA1 OGN NADK2 FKBP15 MCAM HSD17B12 S100A13 CTNND2 ATP2B1 SAR1A SPARC KPNA1 GSN SQSTM1 GAS7 ITGA2B COL1A1 BGN RAB2A ME2 TOR1AIP1 CAT HCLS1 DDX3X CHMP6 PPBP SMU1 ZC3HAV1 SLC25A20 PFN2 WDR7 CBX1 MYO6 LAMA4 TRAP1 CTNND1 NIT2 HNRNPA2B1 MDH2 DEK PCNP PGLYRP2 PSMC4 GPRC5B YWHAH CYB5R3 PLS3 ATP5MK SERPINH1 FLYWCH2 TXNRD2 NUMA1 NAP1L4 PHGDH TSNAX TNR ICAM1 APPL2 RPL9 ACTR1A VPS26B PHLDA3 HMGB2 GSPT1 ACAT2 FARSA BCAP31 LMNB2 BZW1 RPL19 SH3PXD2B NAXD SEC11A ITIH2 EMILIN1 SCFD1 CORO1A RBBP4 SPCS3 THOP1 PMVK JCHAIN GNG2 DBT APLP1 COL14A1 BTF3L4 ORM1 RPH3A PGM1 ACAD8 NECAP1 KGD4 NDUFB9 MCCC1 AP2A2 AFM PLPBP ABCF1 RSL1D1 NAT10 PA2G4 OSBPL11 ITGA2 MDC1 SRP68 CDC37 DNAJC5 PSMD12 DDAH2 CC2D1A OGFR PURA SYNM TECR MFGE8 ATP6V1A GMPS TWF1 CCAR1 MT3 LIMS1 GLS SIPA1L2 PXN NASP UBE2O ANXA6 NES SLC1A4 FN3K TNXB NDUFS8 FGB DPP7 EIF4A1 IMPA1 ACOT9 GANAB IGFALS AP1G1 KARS1 MAP4 CAPN5 APMAP PDCD6 ALB ACTR3 STXBP1 FLOT2 APOA4 BSN FKBP5 MCCC2 SELENBP1 NINJ2 NID2 CLIC1 ECHDC1 GBP1 OSBP SEC13 PNPO TMED4 YTHDF1 MYLK POSTN HIBCH COX4I1 SLC44A1 DCUN1D1 HRG GSK3A MYBBP1A AARS1 CBR3 CYRIA RPL23 SDHA PCSK1N PFKL SYP CYBB RPL14 TCEAL3 TOP2B SUPT16H ERAP1 H2AZ2 NHP2 DDT HADHA ACSF2 GPHN SUCLA2 FGA IRGQ C1R GSS PDS5A SLC16A1 ARF5 MYDGF KRAS LAMA2 PRPSAP1 AIFM1 PSAT1 DCXR PC YWHAQ CRMP1 RCN1 CLNS1A TLN1 GPD1L COTL1 CDV3 RBM25 CAV1 PTGFRN NDUFS6 ACAA1 ANK2 PSMA1 AUH SCARB2 YWHAZ MAPRE3 EFEMP2 SLC25A1 VWA5A STAT1 AKR1C3 ETHE1 FKBP10 CLIP2 PPP1CB TIA1 ARPC2 PCOLCE SEC22B INF2 HSPB1 WDR5 SRCIN1 PPM1A TRIO DRG1 PRKACA RPRD1B CDC42EP4 KCTD12 GRN WNK1 ADGRG1 SCIN ETFA EPB41L1 PFKM ARPC5 HDAC11 CTNNA2 FH ACSL1 CHMP2A SPCS2 PSMB10 PSMD9 RHEB VCAN HNRNPK BROX PRPSAP2 ITGAM EZR HDAC1 SLC2A3 GCDH DIABLO XPO1 NFIA PTGDS RPS9 PSMD6 CAND1 C8A ANXA7 GDAP1 FGF1 DLG1 TBCB ARPC1B H1-0 COL4A2 RPS21 SACM1L HOPX ATP5MF EXOC6B ARHGEF7 HSPH1 EEF1B2 FCGBP TPP1 GNA13 NIBAN1 LONP1 RCC2 PCYT2 MAP2K4 G6PD RRAS ADRM1 LTF UBA6 KTN1 CHMP5 PSMB4 CSTF3 EPN1 VPS51 SLC6A1 HLA-DRB1 DNAJC8 LAMC3 CS NARS1 KPNA4 ITIH1 TMED2 ATP6V1D LGI3 SERPIND1 NPEPPS ADD2 LMNA DPM1 GSTP1 GCSH ZHX3 DHCR7 CALR ANP32A STMN1 ACAA2 MYH9 ELOB LRRC59 FAM120A ACOT13 NONO PSME2 MAOB MAPT IMPDH2 FSCN1 MAVS NAPG SYPL1 UBAP2L HIBADH SERPINB6 PSMF1 PLIN2 USP10 IQSEC1 GAP43 SLC32A1 CNP SLC1A3 TUBB1 CDS2 ATP5IF1 PDAP1 GAD2 DPP3 FBN2 PON1 PDIA3 SRR AKR1A1 CTSZ PDE2A SF3B3 ARF3 KNG1 C1S QDPR TOP1 CEND1 TMEM65 ARL2 RFTN1 PACS2 TPR RPS6 ITGB1 SH3BGRL AGPAT5 TIMM44

Column: vdaa039_suppl_supplementary_tables.xlsx-Supplemental_Table_4-Supplemental_Table_4_Significantly_q-value_0_05_differentially_abundant_proteins_discovery_dataset
Caption: Unnormalized peptide level data for the discovery and multisample datasets are included as **Supplementary Tables S1 and S2**  Click here for additional data file
Genes (454): SCYL2 CYBB S100A11 STK4 HMGB1 PMP2 NEFH PECAM1 HDAC1 LRRC59 EMC2 ADAR INTS3 GCN1 EMC3 GOT2 TNR DDX17 SSB ERH EEF1B2 RPL30 ANXA4 TMEM109 SNRPF SF3A1 STAT2 CYP20A1 RPL35 HCLS1 XPOT COPG1 CPNE3 RPS13 RCC2 TRNT1 LAMA5 USO1 RPL5 QDPR MAPT PTPN12 SUMF2 TXNDC5 PUF60 RPL31 TBL2 PSMD11 MNDA MRE11 RCN1 CALU DDX6 TPD52 SMC3 MACROH2A1 CNP CNTN1 TRIM25 H2BC12 SRRT RPL22 CKB PPM1F CAMK2B GUSB RPL18 H3C7 RPL12 GGT5 CORO1B CARM1 SRPRA COPG2 ANP32B CD74 CFI LSM4 RPN1 MYBBP1A RPL23 DNAJC3 AP3B1 ARMCX3 FBP1 SET SERPINH1 CALR SNX5 RPL21 PLLP CNTNAP1 SPCS1 OR1M1 SEC13 PYCARD TMOD2 RARS1 SNRNP70 ZC3HAV1 H3C15 COMMD4 TMED7 PKN1 NAGK USP39 SNRPD2 BUB3 VPS29 HNRNPC EIF3C HNRNPF WDR82 EIF4A3 SEH1L BASP1 RPN2 EIF4E ILF2 DEK SNAP25 COPB2 GPHRA RPS19 HINT3 FKBP10 PDS5B FKBP15 GART RPS9 RPLP0 EIF3A TUBB2A CLCC1 ACTR2 RPS23 IGSF8 RUVBL1 PSMD13 LCP1 BSCL2 CTNND1 RPS12 SYNJ1 PDIA4 EEF2 CHID1 SLC75A1 RPL19 HNRNPM KRTCAP2 SSR1 EIF4A1 TAGLN3 CORO7 SRSF11 NOP56 HNRNPA3 GIMAP1 SDF4 RPS18 GOSR2 APRT DDX23 GNG7 RPS17 FBXO2 DNM1 MYH9 CNPY2 POGLUT1 FAM3C RPL9 ANXA1 SURF4 SCAF4 HSPA5 PALM PAPSS1 ZNF207 FCGRT WDFY1 HLA-C MYL6 GDA RPS15A HNRNPH1 SIRT2 TUBGCP2 CD63 CBX3 THOC2 U2AF1 U2SURP CAMK2G HDLBP RALY RPL28 PRNP CASP1 LMAN1 EIF3E RUVBL2 ACOT7 TIA1 PAXX RHOB EIF3D CDC42EP4 CPSF7 GANAB ANXA7 PSMD4 DDX39A SAMHD1 LSM3 FN3K RSL1D1 SPCS2 RPS20 NCALD RPL35A COPA CHAMP1 TMED10 HLA-DRA NUP93 XPO5 YBX3 GORASP2 RPL7 RPL10A LMNB2 RPS16 DRG1 BTF3 EPB41L3 RPS3 RACK1 CD9 GLG1 TMOD3 DHX15 NCDN CAPRIN1 HSPG2 HSPA12A NID2 EIF3L ASCC3 KCTD12 VPS35L SEC31A ERAP1 DNM3 DHX29 DTX3L DNAJC9 PRRC1 RPL24 TRIM47 ALDH18A1 GNAZ SSR4 PSMD3 RPL27 PLXNB1 VPS26A ERC1 NONO IFI16 MYL12B ATP6V1E1 DNAJC10 CANX DDX5 DNAJB11 PML RPL13 EIF3I SEC11A EIF3K SOAT1 RBM8A EIF3B CADM2 AKT1 CPNE1 STT3A NUCB2 RPL36AL RPRD1B CD47 RBBP4 LARS1 ARCN1 RPL15 RFT1 LSS LPP PRKDC SHMT2 RPL18A RPL7A NOP58 SNX8 ANXA2 SNRPG PTPN6 STAT5B PRKCSH NACA HNRNPAB PA2G4 GBP2 PADI2 ILF3 PGRMC2 SPCS3 PRDX4 CALD1 MYO1C RPS3A GPM6B CSE1L LIMS1 S100A1 PRPF19 VSNL1 PSMB8 SUPT16H IGFBP7 PTRH2 CKAP4 RPA1 PRMT1 PSMD1 SNRPA FAM120A RPS26 TPPP PSME1 G3BP1 MSR1 HM13 LMAN2 SNRNP200 IARS1 PXN ADD2 LUC7L3 DPYSL2 GCLC STAT3 ANXA11 HNRNPLL SRP68 PSMB9 SUB1 RPL27A RPS4X CCDC22 CFL2 EEF1A2 GOLPH3 UNC93B1 RRBP1 SEC61A1 PDXP TRIM28 FMNL2 RAB4B EFTUD2 H1-5 STAT1 SEC23A RPL4 DPM1 RPS6 PELP1 RER1 RPL38 SRPRB TRIP12 PPIB SNRPD3 RPL8 RBM4 DNAJC13 PCYT1A DDX46 SF3A3 TOR1AIP1 RTN1 PPP3R1 LAMC1 SYNCRIP PSMD6 SNRPD1 MTDH RPS24 RPS11 CHD4 GLTP GNAO1 UGGT1 TMEM165 SND1 EIF2AK2 PARVG RPLP2 PPP1R12A BZW1 CYB5R1 BIN1 NXF1 H2AC8 VWA5A ENO2 MAPK14 ACTL6A SNRPA1 MLEC COPE TOR1AIP2 RPLP1 EXOC1 PIP4K2A STXBP1 LAMB1 DHX9 STT3B NUCLEOLIN NOMO3 PDIA6 RPL11 GTF2I ERP44 NUP107 ATP1B1 RPS14 ARHGDIB DDOST DNAAF5 ARHGEF1 COPB1 SFPQ EHD4 FUS P4HB PSME3 GNAQ RPL6 CADM3

Column: vdaa039_suppl_supplementary_tables.xlsx-Supplemental_Table_6-Supplemental_Table_6_Validated_protein_list_from_the_HerouxMirza_validation_dataset
Caption: Unnormalized peptide level data for the discovery and multisample datasets are included as **Supplementary Tables S1 and S2**  Click here for additional data file
Genes (67): PPIB RUVBL2 SCYL2 SNRPG PTPN12 SEC31A PPP1R12A NUP93 PTPN6 TMOD2 MYO1C SSR4 IARS1 MAPT PSMD11 DNAJC13 RPL4 RPS11 CAPRIN1 PYCARD ACTR2 TRIM25 STK4 TRIP12 RUVBL1 PRKDC CADM3 RFT1 DPYSL2 CLCC1 EMC2 PSMD13 TPD52 ANXA11 HNRNPM STAT3 GNAZ H2AC8 CD47 HNRNPA3 UGGT1 CD74 RHOB RPS23 HNRNPF DHX9 HDAC1 PPM1F PDS5B DNAJB11 COPE RPL23 ADAR RPL15 CNTN1 SNRPA COPG2 THOC2 AKT1 ALDH18A1 DHX15 RPL7 PKN1 RRBP1 FAM120A RPS3A RPL8
